Source: Rummagene, which extracts columns of genes from supplementary tables. Genes are given as human symbols even where the study used another organism, and not in the table's order.

Genes (10): GAPDH, GSDMD, IL18, IRAK4, NLRP3, TAB1, TAB2, TLR4, TRAF6, TRIM69
Column: 41598_2025_Article_14587.nxml-Table_1-Gene

Paper: PMC12394528
